Source: Rummagene, which extracts columns of genes from supplementary tables. Genes are given as human symbols even where the study used another organism, and not in the table's order.

Genes (863): KAT8 DNAL1 SS18 GDI2 ALCAM UTP11 ZW10 HDHD2 CCDC14 HMGXB4 KIF18A LAS1L GEMIN8 TMEM14B USP15 MTRES1 BNIP2 NUDT5 ZFAND1 DNAJB2 TXNDC12 RETREG3 CPSF6 SKAP2 HIBCH LIPA SPAST GADD45GIP1 EIF2S1 ABCD4 RBM10 PA2G4 RPS13 HMGN4 LRRC41 TIMM9 SIVA1 RBM39 STX4 MRPS25 CTSC RNF146 POLR3F DDX27 CALR IFT57 INTS14 ACOT7 GTF2E1 AOPEP PEBP1 NHLRC2 IPO7 TRMU MTHFD1 RXYLT1 NKRF CARD19 POP1 MED17 LGMN SNF8 MAP3K7 FBXL17 SAXO6 PDHB AK4 ARPC2 CWC27 TESMIN TXNDC15 EMC1 MTERF1 FXN RNF216 MTIF2 KIAA1191 AAGAB AGFG2 MRPS14 POLR1E TIMM44 MRPS31 ILF2 LRRC42 MLF2 TMBIM6 SYAP1 PLEKHM3 EIF3L GFOD2 GTPBP10 RNASEH2B EXOSC5 EEF1AKMT2 MYO6 CCDC47 ANKRD27 SCD CAMK2D SPCS3 RNF43 TARS1 ZC3H15 EP400 WRNIP1 GNPNAT1 MRPL58 TM9SF2 MAX CENPN CAND1 ABCF3 DNAL4 AP1S3 COX15 SCPEP1 NDUFS7 KRABD4 LETMD1 ZNF121 NR2C2 IFT122 PIK3R4 YIPF3 ACYP1 METTL21A LRRFIP2 CUL2 EIF4B NBAS MRPS27 ZMPSTE24 TMEM50A TCHP TYW5 DPAGT1 ZCCHC7 ANAPC7 SEC13 PMPCA CNN3 PPP4C TMEM14C NFIA TSPAN3 ZCCHC17 DIS3L2 PSMC6 PQBP1 PPM1F RBM6 PCNX4 RSPRY1 ACSF3 UBL3 GYG1 UROS ZNF207 OLA1 YPEL5 MRPL50 CDK11B EXOC3 CYB5R3 KIAA0753 EIF2B2 CHM OGFR TIMM17A TRIM13 NECTIN2 RAB28 ZC3H6 GM2A BLVRA GTF3C3 ZSCAN25 NDC1 TMEM254 FKBP8 PRRC1 BUD23 SNRNP40 TAX1BP1 RTN4IP1 PDCD4 SMARCB1 PPIB ANGEL1 LIN9 MEGF8 ABRAXAS2 SRPRB SCAI RAB7A NSMCE2 SLAIN2 ATP6V0E1 EIPR1 LIG3 METTL8 ODR4 MCAT GBE1 SNRNP35 SPRED2 PPM1B GCLM IKBKB USP33 PHF6 WDR53 ARL13B C1orf174 RAPGEF6 SUMF2 ARV1 NTHL1 PUM1 C6orf62 DHRS1 CAPZA2 PPFIBP1 MED28 UBE4B ANGEL2 RTN4 AATF DELE1 TMEM60 MDH1 FUBP3 RIC8B AKIRIN1 DYM RNF115 SLC39A3 XBP1 UXS1 DNAJC17 UBE2D4 ERI2 LRRC57 PPP2CB COMMD4 MINPP1 VCP DUSP22 ZSCAN21 LASP1 RAB1B MRPS12 PATZ1 GTPBP1 SEC22C ANAPC5 PRPF40B NT5C3A SNX1 CDC42SE1 SGSH FTO DDX3X NCK1 RGS14 TMED1 ALKBH5 VTA1 CSNK2A1 EIF3D NMD3 ALG5 SRI ATP5F1E DDX20 ARMC7 CARM1 C2CD3 SMC2 GNS NEK9 PPP1R15B TRMT11 MMADHC CCDC25 ACAT2 PMVK INIP ZNF576 ACBD5 OTX1 SIL1 RCAN3 FAM133B IMPACT MTHFD2L TMED5 LRRC1 JAGN1 AMZ2 NOM1 GOLPH3 RAB4B UBE2E1 PANK1 ACTMAP RAD9A MIPOL1 GAA KIF2C TSR1 NIT2 DHRS7B SLC41A1 TMEM9 HIP1R SMG8 ZFAND6 TRIT1 ATP5PO DHX9 TES SKIC3 UBXN7 LZIC MGME1 ASPSCR1 SHISA5 PABIR2 KRTCAP2 FBXO11 MRM3 UBE2D2 ZNF766 DNAJB6 DBNL TAMM41 PBX3 BBIP1 BNIP3 TMEM135 PARPBP ZNF410 WDR70 CDK5 SF3A1 RHOG ZNFX1 RPL27A RAD18 MTRFR DLGAP4 C8orf44-SGK3 NOP16 PRIMPOL RBBP4 TMEM68 USP30 CIP2A KRIT1 TMEM205 ATP2B1 PCSK7 PRPS2 CWF19L1 PBLD ARK2N ARSK RLIG1 TCOF1 ZNF740 NECAP1 ZNF277 FAHD2A CUL7 TBC1D22B GSS TASP1 RIOK2 PPP1CA STAU1 TMEM177 POU2F1 SAR1A WTAP TBL3 CAMK2G COIL GTF2B ZNF224 ELMOD2 CDK5RAP3 ERCC6L2 ESYT1 PKNOX1 COX5A PSME3IP1 MPHOSPH10 HAT1 POM121 UTP25 HDGFL2 CCNG2 LARP1B SF3A2 FKBP3 HAUS8 ETFDH SH3BGR ACOX1 GFM2 EIF3H BID SEC11A EXO1 PASK MCM6 RRM2 CCDC59 UBE2I POLR2D GMPR2 MTRF1L AP1AR AGL CLNS1A CHMP7 ATG14 CDK1 TMCO1 POLR1C CTDSPL2 DNAJC11 LCMT1 RNF103-CHMP3 RSRC2 SNX17 ANXA5 NAA15 NARS2 ABCC5 POLQ POLA1 IFT80 PTPN2 SLC9A1 DAP3 TUBA1C NDC80 OS9 FZR1 CCT2 NELFCD ADSS2 MICAL1 FBXO38 YBX3 VPS25 TNPO3 METTL17 UMPS FIP1L1 TM9SF4 SCAMP2 CMC2 MYPOP TERF2 TMEM97 TMEM161B HAUS4 TMEM109 NAXD NOA1 CNNM3 VRK2 BTRC TBL2 PSAP SPTY2D1 ANXA7 DDA1 NABP1 R3HDM2 ATP6V1E1 PITPNB MKNK1 FAM76B NEK1 ZBTB44 UBE2T POLE3 CEP290 DSTN TOMM34 ITGAV POLR2K CWC15 DHFR GID8 CIPC TYMS USP14 TTI2 JADE1 RDX STARD7 MAGI1 DHX38 TP53I3 UBE2R2 CNOT6L SLC35H1 VWA5B2 SND1 LPCAT4 DHRS7 MUS81 PAAF1 SARS2 C11orf24 IMMP1L CDAN1 PSMD2 SLC39A1 TSG101 MTIF3 PEMT UBE2E3 MSH3 PLOD3 POMP SAFB2 SNRPD2 MARCHF6 RALY ZFP62 YME1L1 UPF3B AAMDC PUS7 CWC25 GPATCH2 PTPN4 EMC8 BBLN CEP95 HEBP1 MFSD8 CEP89 STK38 NCAPG2 ATP1B1 HEATR5B AK1 POLR2E ATG3 GCFC2 RMI1 EIF3M STT3A CTNNA1 BIVM-ERCC5 WASHC2C CLDND1 PPM1D NDUFAF7 SLC46A1 ZNF205 CTSA RBM27 H2BC12 NOL8 WDR43 GTF2F1 FAM114A1 EFNA5 LOC114841035 TMEM179B MRPL3 LTA4H PPIF ZNF254 STIL IFT25 BAZ1A ZBTB11 PITHD1 USP13 ARL2 TGIF2-RAB5IF AEBP2 PACC1 ISCU TXNDC11 PPAT IPO8 ATXN7L1 BROX SCLY METTL15 SMC5 VDAC1 GLT8D1 TRIM41 DEPDC1B CCM2 RPS4X GPHN ATP5MJ TOMM6 FAM120AOS SEPTIN7 SIKE1 SERPINH1 AAAS ASF1B APPL2 DDX11 FARSB DTNBP1 CSE1L REPS1 GATD1 AAR2 HACL2 POLR3C FBXO30 ERAL1 C2CD5 TXNL1 KPNA3 CNIH1 PLEKHA3 IFT43 PLEKHF2 GOPC TCF12 POM121C HEXA ATP5PD DNASE2 AP1S2 C1orf50 PIN4 MCM5 MED13 CCT5 ETAA1 MMUT FUT8 UBXN11 LMAN2 HNRNPR CDIPT CNOT9 SH3YL1 TXLNA RPA1 MRPS5 EFTUD2 GSKIP CCNB2 NPLOC4 FAIM CD55 RPS6KA5 SFXN1 AARS2 APOLD1 ZNF791 PSMA6 SHLD2 EBAG9 GLTP AFG1L TOP3B RNGTT RAD23B ELP4 PDIA5 NSMAF INSIG2 RPRD1A PAN3 SLC30A6 OSTC MAK16 KCTD21 DNAJA1 UBE2W ZNF317 RNF19B ABCB9 MESD CWC22 EIF3I CDK10 PRMT2 KIF4A TMEM267 CAP1 MPC1 TFRC NSUN6 IDUA ZNF76 ANAPC2 DPY19L3 LEO1 KCTD1 KLHDC2 FRYL HSDL1 TTC5 ARL8B CDC16 BCL7C PRMT7 CLTC DERA ZDHHC4 PRELID3B CCDC43 ATOSA ANP32B MTMR2 HELQ NRDE2 GTF3A MED12 DAP ACTR3 COA1 ZMYND8 NBEAL1 VASP ATP6AP1 WAC C12orf57 ZER1 ZNF451 WDR77 CSTB SLC35B1 CHCHD6 PRNP ERAP1 ERCC4 MED27 MBTD1 NDOR1 LIN52 RHOT2 KPNA1 SNRPD3 ECT2 SLC39A9 SREK1IP1 TMEM59 CHORDC1 HMGB3 CDCA5 DCP1A MRPL23 PIK3CB CEP57 TIMM50 PAFAH1B3 TRIM32 FOXM1 BCKDHA NFXL1 ADISSP PIP5K1A FAM219B TMPO RPL17-C18orf32 OGT PGD CLHC1 RPA3 PPCS TMEM258 CCDC127 SNAPC3 TSLIG3B GNAI3 BCAS3 PYGB P4HB FUNDC2 NDUFAF1 CENPU ATP5F1D MPV17 MICU1 KMT5A RTCA RUVBL1 EIF5 KRAS COX14 NONO HDIP1 PHB1 TOM1L1 DDRGK1 SSH2 FBXO21 TTC1 COMMD6 GFUS HAUS2 HNRNPC TSC1 ZCCHC9 SUDS3 NT5DC1 MTG2 TXN2 ZNF800 TMED7 BUB1 LDHB CLSTN1 RGS7 UBAP2 RFX5 ARPC1A FBXL15 DNAJA2 CRTC2 CLSPN RPS27A POLD2 RBM41 UQCR11 IFT46 ALDH1B1 NOL11 DCAF12 SAAL1 TMEM14A G2E3 FNDC3B TMEM79 THOC7 SLC30A1 LYRM2 SNRPF CIZ1 JTB ZNF507 SUPT16H ARB2A CDK19 GET3 SFMBT1 CDC42 SAR1B DLAT DDX31
Column: jjco_hamaya_et_al_supplementarytables_rev1_hyac175.xlsx-TableS4-Unnamed_3
Caption: and ChIP-seq (DRA001860) data of 26 LUAD cell lines were obtained from DBTSS ver.9.0 (**Supplementary Table S1**)  Click here for additional data file

Genes (863): CAPN1 PSME4 CLCN6 CLK3 ZNF143 HINT1 MPI ATG4B TMBIM4 NGDN CDC27 COG4 BCKDHB ROCK1 SLC17A5 FKBP15 DERL1 PACSIN2 ARMC6 SEH1L PDLIM7 LDAH RAD51AP1 RUNDC1 EPS8L2 DNAJB11 HSPA14 CKAP2L TRABD GAK EEF2K NTMT1 INCENP YRDC PTPMT1 NEK4 NRF1 AP5Z1 TRMT10C HOOK2 EHMT1 XRN1 CDK8 PON2 SUCLG2 B4GALT4 GPBP1L1 ARL14EP CDC23 YWHAH ACAD11 CTNNAL1 UBE2G1 FBRS PLP2 MED14 EDEM3 IQGAP3 ELF2 ZSWIM8 MIEF1 MAP2K1 WDR73 LMLN APEX2 SEPTIN8 PCYOX1 NCBP1 MEMO1 MAPK14 PNRC1 ASAH1 TSC22D2 PLPBP ANKRD42 OTUD5 SUPT6H SARAF CEP135 CYP51A1 ADI1 SEC23B FHIP2B NFX1 BRAP XPO5 IRAK4 DIAPH3 GTF3C4 FASTKD5 RNF4 IPO11 NOP58 CBY1 SPATS2 PIAS2 UBE2B DUSP14 SRD5A1 SGPL1 DTNB ASCC3 SLC12A9 RRAS2 ERLIN1 OXNAD1 STAU2 GRSF1 PKMYT1 DIAPH1 EXT2 SKP2 TUBGCP2 FAM204A SSB NUP43 FDX1 MRPS17 SPTLC1 PAFAH1B1 COPZ1 SP3 HOOK3 SP4 TMEM120A TRIP13 DCTD ZFP91 PNPT1 PLA2G12A NIPAL3 PDCD6 JPT2 C1orf198 CLEC2D ALDH3A2 CCNB1 TMEM123 GTF2IRD1 ATP6V1C1 KNOP1 PSEN1 SOCS4 SCRN3 STAM2 TACO1 IREB2 HACD1 SENP1 PNISR GLOD4 TCF25 MRE11 ZNF335 RAB11B STAMBP GZF1 VPS54 HDAC8 INSIG1 CHAF1A HADH STAM BAIAP2L1 ARHGEF3 DHX57 GOLGA5 NR1D1 CNOT1 IMPA1 HACD3 SLC30A9 CEPT1 TOMM70 THTPA SMYD3 ICE2 BAG1 NAT10 WNK1 HLTF RSU1 PMF1-BGLAP MED23 RAF1 R3HDM4 CRK STX6 SNU13 PCBP2 CDC37 ATF2 S100PBP PSMB1 HEATR1 SENP6 EHD4 KCTD5 FER STEAP3 ZCCHC8 SMUG1 MTA2 ZFAND3 FANCC PARN CDC45 CFAP298-TCP10L IFNAR2 PRC1 GIT2 SMU1 CRCP TDRD3 WASL GSTCD ZRANB2 BANP VPS37A TEAD3 POMGNT1 AUH DRG1 GDE1 CHRAC1 PCBD1 FAF2 UBE2E2 POFUT2 MED25 CENPF ZNF544 CYB561D2 CCP110 SRPK2 MFF FAM53C INTS5 LAPTM4B RNF138 VAMP3 RNF121 SUPV3L1 TUT7 POLR1F MIIP IER3IP1 TRIM44 LRP8 CCNG1 ANAPC1 XPO4 UBN2 ADIPOR2 GALNT11 MAPKAP1 HEATR6 THAP12 SUV39H2 CARD8 EPC2 TFG TBCB NLN ZSWIM4 HSF2 SPIN1 TM7SF3 TMX3 SYNJ2BP AIMP2 SLF2 PHYKPL MAPKAPK5 CMPK1 DISP1 HPRT1 POLK ABCB7 PFDN4 AGBL5 PLGRKT CEP85 PTCD3 PVR PGM1 TMEM43 ARAF EPB41 SUN1 C2orf69 MOCS2 BPGM ETFRF1 SCML1 ALS2 TFE3 BSDC1 TMEM168 TRAPPC3 USPL1 SMPD4 ACYP2 MAP2K4 GLE1 EPB41L5 DDX55 FBXO7 ARL1 DGCR2 BET1L QSER1 XRCC1 SLC25A17 PRPF6 BCL2L1 ZZEF1 KICS2 GPR75-ASB3 SLC71A1 LAMTOR3 ANKRD39 MTMR1 MMS19 TRMT2A ELP1 SFI1 DECR2 ABCE1 ELP2 MSL1 ELL DHX29 MNT CDC42SE2 CBS IWS1 RNPS1 SPPL3 PAK4 KDM5A FKBP14 DYRK1A TMEM39A VPS33A LMBRD2 HP1BP3 PBK BAIAP2 RWDD4 ANKRD54 RNF220 KCTD10 VRK3 ARIH2 GOLGA7 USP8 BLTP3B LSM4 RPIA SECISBP2L OGA FAM13B PJA2 VDAC3 STRN3 ZFAT BTBD10 PHF19 LARS2 BUD13 UTP15 GOT1 ADAM9 INO80C USP32 LYSMD3 GLCE ANXA11 UBE2H DENR SOCS5 APMAP BRCC3 KIF1B BTAF1 PAK2 HSD17B12 KRABD5 BLOC1S2 HS1BP3 PDCD11 ANKRD13C DOT1L ARMH3 FPGS RTF1 CFDP1 BCL7B ADH5 THUMPD1 COMMD7 CDK2 ERG28 GPATCH2L MPHOSPH6 MTMR12 TFAM SCP2 FAM91A1 DCTN4 SENP2 NUSAP1 MFN2 POLB CDC40 UBIAD1 RBM12B TMEM161A RNF8 SNRNP200 DLGAP5 TP53RK TAF1 RAB33B ELL2 KLHL28 MED24 EIF2D SIRT2 DPH7 TNFAIP8 NT5C2 ZC3H8 MFAP1 PRP4K MAD1L1 P3H4 RPS6KB2 CANT1 RNF6 CKAP5 TPP2 HAX1 XTBD1 MAP4K5 MAGI3 NF2 FANCL IGHMBP2 MRPL37 SANBR FKBP1A CDKL3 RBSN MIF4GD NANP GALNT2 MAT2B MRM2 PDHX LYPLA1 ANO6 PLA2G6 USP1 ARL6IP1 TMEM39B TACC3 RNF114 ORMDL2 ECPAS MYO19 ZNF384 CCPG1 PCNT B9D1 EXOC1 VKORC1 CDK5RAP1 NPTN SEPHS1 AKAP10 B4GALT1 PNPO DENND1A RCOR3 ZBTB35 ACOT8 CDK9 CSTPP1 TUT4 LMTK2 DNAJC13 DNAJC8 IGBP1 RPL23 MTFR1 SUCLA2 NF1 CLASRP VCL SPICE1 TMEM138 REV3L LARS1 SCARB1 PGM3 ALDH9A1 PLAGL2 NUCB1 PSMD7 DLD CLSTN3 PHF21A ABI2 AURKA SQLE UBE3B NME7 GDAP2 RBM48 RELA CS BTBD3 SLC35E1 VPS26A PSMD6 NSRP1 TMBIM1 FKTN SCAF8 CRLS1 PRKRIP1 CEBPZOS POLRMT ATP6V0E2 DYRK2 KANK2 CLTCL1 M6PR MMACHC NDUFA13 ACOT13 NSMCE4A FAN1 CCAR2 FBXO22 FBXL18 PPP1CB SORD RAD51B WDSUB1 MOB1B TEX261 WDTC1 KHDRBS1 STX17 SLC35A5 DLST NUP160 NIPSNAP2 POGLUT1 SNAP23 MPHOSPH9 ZBTB25 AGO3 HIPK3 MYDGF PEAK1 YTHDC1 SECISBP2 SOAT1 LATS1 SOX13 PALS1 CAMSAP2 ODF2 PAK1 IFT140 ANAPC10 IDI1 STX8 ERP44 NFYC CILK1 PLAUR GNB1 AMBRA1 CRKL CUL3 ALG2 NFYB TBP NARS1 NPC1 APLP2 HEBP2 RGL1 HDAC3 MRS2 PIGO WDR36 GCDH PPP5C P4HA1 SCYL2 LRSAM1 B2M RAP1GDS1 ERMP1 PSEN2 FXR1 IFT52 PPP2R1B NUDCD1 USP47 NR1H3 MCM3 SLC35F2 CRNKL1 VTI1A MAP3K20 CDCA4 SLC35A4 TLCD1 DTYMK METTL4 DPP9 METTL5 NEMF SC5D RNF20 SCARB2 DGUOK MCU SEC11C SACM1L NSUN4 UBE2Q1 SCFD2 TBC1D13 ATAD2 MAPRE3 IKBKG RNF40 C1GALT1C1 RMND1 MTERF4 THUMPD2 OXSR1 FNBP4 CD276 FARS2 UBE2O RNF141 VPS41 NCBP2 ABCD3 ASB1 ATG13 SAP130 TMEM101 PCGF2 CRYZL1 RRP1B OBI1 PDE4DIP MBOAT1 TBK1 NRDC OPA1 AZI2 BMS1 TMEM165 RRM2B PBRM1 WDR20 CERT1 ZNF202 PLBD2 MCOLN1 CENPP MARCHF8 TMEM115 SPIDR DDX47 STMP1 ZFYVE16 PSMD11 KIF11 COPS3 ZFAND2B TPGS2 EXOC7 TMEM222 D2HGDH CCAR1 WASHC5 DDOST DBR1 GIPC1 DCPS PIGG UBXN4 CDKN3 SEC24B GTF2F2 ING5 SRC STAT3 DAPK3 CIT ATRX CLP1 RNF38 ADPRS GRAMD1A ATXN3 IFNGR1 CCT8 SNRNP27 SSX2IP ZBTB21 TOR1A LONP2 WDR3 YAF2 USP37 HSD17B10 ANKFY1 CLCN3 PPIL1 MFN1 DTWD1 TSR2 STAT1 UCHL3 ABHD10 NACC2 STIM1 HM13 ZFC3H1 XPO1 BTD UBE2J1 C1QBP LRWD1 SLC19A1 ITGA1 KANSL3 SRP72 MND1 FBXW7 WDFY1 CNPY3-GNMT NCAPG TNPO2 SLX4 TTC31 MRPL20 MRPL16 NOPCHAP1 KIF21A FYTTD1 CHEK2 ARHGEF9 CSRP1 ACOX3 HYCC1 CTNND1 CD46 RMND5B ABHD18 ECSIT MOK UBE2F PHF8 MICU2 ACLY DMAC2 SEC61A1 POLD1 PANK2 TMEM230 DDX19B ILKAP RFWD3 AREL1 CIAO1 CDKAL1 SRF ZNF263 HMOX2 EME1 FBXO42 ZDHHC6 STK40 HDAC5 TSEN2 DNLZ ZNF3 B3GALNT2 ATP7A LARP4 ATG5 MON2 RAB3GAP2 RALA ZNF195 RRP1 ATXN10 ZNF865 PDS5B COMMD2 PSMG2 STK32C EXOC2 TEX264 NVL RSBN1L RIOX2 UHRF1 IVNS1ABP MAPKAPK3 RPL22L1 RCOR1 CHAF1B FECH CHERP MSRB2 CZIB TJP2 SYMPK WAPL MRGBP COPB2 JOSD1 AEN CNOT11 COP1 PRCC NOP10 MBTPS1 DEAF1 IK POMT1 RPS29 TTL MRRF TLK1 QRSL1 PAICS CNOT6 PINK1 PSMD1 ZNF268 C1GALT1 TFAP4 DMTF1 SLC1A4 TRAPPC12 CCDC107 PES1
Column: jjco_hamaya_et_al_supplementarytables_rev1_hyac175.xlsx-TableS4-Unnamed_4
Caption: and ChIP-seq (DRA001860) data of 26 LUAD cell lines were obtained from DBTSS ver.9.0 (**Supplementary Table S1**)  Click here for additional data file

Paper: PMC9885743 (part 2 of 2)
